Paper: PMC12627404
Source: Rummagene, which extracts columns of genes from supplementary tables. Genes are given as human symbols even where the study used another organism, and not in the table's order.

Column: bpaf069.nxml-Table_1-Gene_symbol; bpaf069_supplementary_data.docx-1-Gene_Symbol
Genes (15): STN1, BRIP1, DCLRE1B, PARN, ATM, NAF1, RTEL1, CTC1, SAMHD1, POT1, G3BP1, TERF1, TINF2, TERT, ZNF451
